Paper: PMC8958346
Source: Rummagene, which extracts columns of genes from supplementary tables. Genes are given as human symbols even where the study used another organism, and not in the table's order.

Column: CTM2-12-e750-s002.xlsx-Supplementary_Table_2-Supplementary_Table_2_The_previously_established_UPR_related_genes
Caption: In this study (see Figure **S1**)  SUPPORTING INFORMATION  Click here for additional data file
Genes (1097): LMNA, CCDC181, EDEM1, PPP1R15B, SULF1, AHSP, PEX19, TRIM27, ATF4, ZNF674, NEU1, STUB1, MTERF4, DPAGT1, EHD1, CCL2, CGN, SRP54, FBXO44, ZDBF2, PSPH, CALU, MANF, PRRC1, CCT6A, CLGN, ARFGAP1, ODAD4, PCK2, CCT8L2, ETV5, SQLE, ALDH18A1, TSPYL2, EIF2AK4, OSTN, PPP2CB, UBE2K, SEMA3B, PUS7L, GRM8, LYSMD3, PTGES3, NUDCD3, GPRASP2, EBNA1BP2, HSPA2, SGTA, CLCC1, PPIA, SIRT1, RWDD2A, TMEM37, GPRC5A, EIF2S1, GNGT1, FXR1, HSPA1A, NFIL3, SNCA, GLIS3, ATF2, SLC38A1, TES, NPY1R, MIA3, ZNF555, NHP2, GCC1, ATF6, STARD5, DHFR, HEATR3, BBC3, POLA1, CTBP2, AP3D1, SLFN12, WDR62, TXNDC12, ZNF578, HDLBP, GOLIM4, MCM6, FAR1, TOP1, SEC24A, PIM2, NFE2L1, CSRNP1, LBHD1, ULBP2, CDK11B, TMED7-TICAM2, LURAP1L, SLC6A6, UBN2, HSPE1, PDE4D, NFYB, FAM43B, TRIM25, DGAT2, ALOX15, EXOSC3, EBAG9, NUDC, USP19, USO1, DERL1, DNAJB12, AMIGO3, DNAJB1, SKIC3, IFIT1, VPS37D, PAIP1, PRIM1, GPHRB, LMO4, SYCP3, ZFAND2A, GLDN, HSPA12B, PRKCZ, TMED5, ZNF300, UFL1, INTS2, FOSL2, CAAP1, RNASE4, TASP1, ATP1A1, BET1, FAM167A, TSLIG1, TAC1, ATP2A2, CTDSP2, MYDGF, RGMA, STAG2, VMA22, FBXO5, MAP3K5, ARFGAP3, EXTL2, PCDH8, MIS12, CETN2, VAPB, IL1R1, NCK2, GRINA, FIGN, RPN1, EXOSC8, HSPA5, CRELD1, GPR39, CDC6, CEBPG, FCGR2B, TMTC3, COL14A1, CKAP2, TTC1, THBS1, COQ5, TSPAN13, CRYAA, NR4A2, NOLC1, ALOX5, PAX1, PRDM4, TNFRSF10B, VLDLR, EPPK1, JKAMP, SLCO2A1, HSP90B1, RNF5, MCFD2, NHLRC1, AIP, CANX, NUDT12, HMGCS1, BANF1, ALG2, SEC23B, EIF2S2, CNOT6, DLX3, CAPG, HIBADH, RPS6KA6, ZBTB8A, IBTK, ANXA4, ZNF292, TUBB2A, DTWD2, RAB6C, RAD9A, LAMA5, TIMP2, DNAJA4, RBBP7, LTAP1, DNAJB6, ZBTB17, GPHRA, UBXN8, COQ7, TVP23C, TARDBP, CYP4X1, MIS18A, RAB5A, ARMCX3, TXLNB, NPLOC4, PAIP2B, CHAC1, CCNG2, OSTM1, NOTCH3, POLE4, KIAA1217, SERP2, PNP, ACTN1, COPA, GEMIN4, FBXO17, HCN2, IDI1, PDCL3, TRAP1, NOP56, TNFRSF10D, NUCB2, NBPF15, APLF, MIMS2, ZMYND11, CNOT3, GIGYF2, RCAN3, FOSB, TMEM50B, AGK, SEC63, SPCS3, CDC37L1, LPCAT3, PRSS16, DIS3, ZNF608, TRAF2, GFPT1, NPM1, CALR, GNL3, SRPX, PDIA5, DNAJB4, MON2, CNN2, GPT2, SLC13A4, ANKS4B, TGOLN2, SERP1, PFDN5, RNF183, EIF4A1, FAM221A, RRP9, SCG5, DAB2IP, PDIA3, USP14, IFRD1, TJP2, FNDC3B, RIMS1, DCLRE1C, STX5, TMEM121, YPEL5, CEP70, COL26A1, BAHD1, SF3B3, PIK3R2, SOSTDC1, EXTL1, IRAK4, NFKBIZ, NCAPG2, SULT2A1, LIPA, CCND1, PNPLA8, STEAP3, VASN, EP300, DNAJC3, SNN, A4GALT, PFDN2, SLC5A3, U2AF1L4, PARN, MAGEA3, CREB3L4, RUNX2, CUL7, ZNF75D, UAP1, TMEM79, TMEM117, BCL2L11, SLC7A11, SGK3, FUS, NOP14, DERL2, HSPA6, NUPR1, ASNS, RCAN1, CREB3L3, SERINC3, TBC1D8B, ERN1, CHAF1B, PFKFB3, TMEM129, BCL2, SEC13, SDR39U1, SLC30A7, SLC35E4, EXOSC4, CCNE1, PPP1R15A, ARC, FICD, DDRGK1, LSM1, STT3B, CLPX, SUPT16H, RNF128, DDIT4, NUDCD2, CCDC47, RUVBL2, CCT6B, NACA, SLC50A1, BCAM, MKKS, ATF7IP2, ERP44, EXOSC10, ZNF70, NR1H3, RNF175, DMRT3, NDUFAF1, HSP90AA1, RHBDD1, GOLGB1, DNAH7, RNFT1, RGS16, TXNDC11, LACTB2, DNMT3B, PDIA2, FBXO2, FNDC3A, DNAJB2, SLC35D3, LSM4, CREB3, STAU2, EIF2AK2, SLC38A2, FBXO27, L1CAM, ZNF506, STMND1, PLEKHA6, GSK3A, CD59, LRRTM2, DNAJB9, ANTXR2, MBTPS2, FLOT1, BLTP3A, CDR2, CBX4, ABCF2, CALR3, TTC23L, KDELR2, NFYC, SLC30A10, GRPEL2, SLC7A8, MAP3K8, MAGT1, TRIM13, KCNJ2, TMEM259, AS3MT, PTPN2, KIFAP3, GALK2, PON2, SEC31A, YIPF5, TEX19, BAX, TOP1MT, TMEM184A, CCT3, PRDM8, TDRD5, TYMS, TMOD1, SEC11A, AMD1, SPG7, RP1L1, DDIT3, MRPS25, USP28, GLRX, ADM2, YIF1A, IFT81, COG3, EDEM2, METRNL, NCCRP1, FOXRED2, EXOSC6, DUSP4, ZBTB5, DXO, IKBIP, MAN1A1, TIPE1, ARF4, CRYAB, ATP6V0D1, NCK1, C8orf34, CD70, TMED7, TATDN2, OSTC, TFAM, TTC17, ZNF740, KDM3B, MCEE, STOX2, TMUB1, MAP1B, PML, CCT8, MGAT2, SEC62, S1PR5, NR4A1, FAABTP, NRBF2, SLC1A4, EIF2D, CCT2, CCNC, SCCPDH, MTDH, OLIG2, PAPSS2, FRRS1L, ATG10, SERPINH1, HSPA8, SMIM14, PLA2G4B, UBQLN2, DNAJC22, UBXN1, ARRDC4, MAT2A, RNF43, GMPPA, COCH, BAG3, TBX19, NECAP2, NCALD, BCAP31, ARPC1A, SPCS2, AARSD1, GCH1, TM9SF3, RAB1A, TMBIM6, ACTR2, CREBRF, RP2, BLOC1S6, DNAJA3, TM9SF1, CREB3L2, TMEM39A, CENPU, CERK, SIVA1, RGS2, UBE4A, SEC16A, ZNF165, LRRCC1, AFG3L2, ARL1, POMT2, STARD4, SMC1A, REPS2, B4GALT5, ADAMTS5, TPP1, MORF4L2, UBXN4, LMAN1, GPER1, SCAMP5, ATG2B, SLITRK5, PLK1, UBE4B, FGFBP1, ERP29, RRBP1, SCAP, RUMY4, NBEAL1, BHLHA15, DCP2, LSMEM1, RNF186, GPR155, RASSF2, PIGBOS1, HABP4, RNF148, JDP2, ZNF184, TMEM67, FAM3C, PET100, DERL3, PANX2, AXIN2, ADAMTS1, MLEC, PDIA4, ANKZF1, AUP1, CEP57, KMT2D, YDJC, LRRFIP1, EMILIN3, SRP68, ERAP2, SGTB, PLA2G7, CDK2AP2, VEGFA, PARP16, DNAJB11, HS3ST3A1, BIK, ABCA5, ENTPD7, RPS14, ITPR1, HSPB8, DNAJC4, SIL1, TCTN2, PFDN4, HSPA13, AGR2, KCND3, BLM, SLC10A7, SLC16A4, TICAM2, FGF21, ATF6B, PIEZO2, SLC7A5, RBM12, PPP2R1B, THAP5, PPIB, EPS15, UFC1, TTC3, GOPC, PHF19, APCS, C5orf24, SSR2, HERPUD1, IGFBP1, SDAD1, YWHAZ, BOK, HSP90AB1, CSNK2A1, BAK1, ZNF804A, SCFD1, ARCN1, ZRANB2, CCNB1IP1, MAP2K3, ST13, UBE2O, TTLL7, EPHA7, SYT6, SHC1, SEL1L, MBNL2, AXL, TMED2, FKBP3, GZF1, GMPPB, SLC39A14, OPA1, PDE4DIP, SUCO, NR1H2, UBQLN1, EIF4EBP1, HSPB6, CDK6, PDPK1, MAN1A2, ACE2, MTFR1, MPV17L2, NUAK1, RPRM, KLF4, CA13, MBTPS1, MTHFR, ZNF550, SETX, POP4, HM13, RBM15B, SULT1A3, PMAIP1, ACADVL, CCNYL1, SFR1, UFM1, GRPEL1, AIPL1, POU3F1, MDN1, DCTN1, ELOVL2, CFAP210, GALNT1, DCSTAMP, FAM174B, PDIA6, CASP8AP2, NPTN, AMFR, ULBP1, RBAK-RBAKDN, TOMM20, PFDN6, NAP1L4, STX3, CHAF1A, NFXL1, ELFN2, ETV1, USP32, OSBP, ARRDC3, NEURL1B, TMEM31, FITM2, SPCS1, MTCL2, SSR1, COPG1, TLN1, PDRG1, KNTC1, DRC8, HSPA1L, ZBED3, MLKL, MAN1B1, UBE2J1, HYOU1, ATXN3, KRT18, SLFN11, PJA2, LRRK2, SRSF12, RNF121, EIF4G1, DDX11, DKC1, CCT5, CXXC1, DDX10, ARHGEF19, ATF3, NABP1, HOOK1, NFYA, SRSF10, JUN, PTGS2, AMOT, FKBP11, STC2, HSPA14, RHBDD2, ATF5, NSMCE4A, SEC11C, SESN2, CDH15, FBXO6, RAB39B, PIBF1, COPE, PMP22, OS9, EIF2AK3, SLC4A5, BAG6, WFS1, LDLRAD2, DNAJB5, GLIPR2, TMEM214, GDPGP1, SRM, BFAR, SLC30A5, TUBB4B, SSR3, ERLIN1, ZMYM4, SOX18, RNF103, USP13, XBP1, CAV1, CXCL8, AIFM1, TRIM5, LETM2, NUS1, RORB, NFE2L2, EIF4A3, KHSRP, CADPS2, TFRC, CKS1B, SLC3A2, SEC61A1, ISL2, CC2D2A, ACKR4, SYVN1, EDEM3, KLHDC3, MSTO1, DNAJC12, FLVCR2, ATP2A3, UBE2J2, RELB, SYNDIG1, SEC61G, RNF185, CASP4, USP25, LRFN4, FOS, STT3A, PLA2G6, GRIP2, ISM2, CNOT4, PRH1, ARL5B, CDRT4, PPP2R5B, TMEM41B, GLCE, TPP2, BCL2L1, TMEM14A, DDX3X, ERLEC1, PFDN1, ZFX, EIF4E, PHB1, MAGEE1, PARK7, DNAJC10, TMEM33, FANCL, APAF1, PIK3R1, TMEM198, DND1, MATN1, TMED9, KIF5B, CLNS1A, NACAD, LRIG3, SURF4, TNC, DNAJA1, TRERF1, PABPC1L, TMCO1, SETD9, DCUN1D4, TMEM165, GET4, SRPRB, GOLT1B, LARP1B, ASF1B, FBXO16, CAPS, ARL17A, TMC3, TUBB8, CDC37, RHOQ, TMEM81, ERN2, SLC33A1, SEC24D, TRIB3, SHQ1, SLC35B1, HSPD1, TP53, PTPN1, SMC3, CNOT2, EDC4, FAXDC2, CAMTA1, TSC22D3, TOR1A, TLR5, DDR2, TIMM17A, TMUB2, DUSP16, SDF2L1, SHCBP1, DNAJB13, EEPD1, UGDH, INSIG1, COPB2, TMEM263, NSDHL, EIF4A2, HID1, GAB3, GTF3C3, UGGT2, CCT4, TMX1, PKD2, TMED10, ABHD15, N4BP2, TXNDC15, ESRP1, DMRTA2, TCP1, UBE2D4, HTRA2, EXOSC1, TMF1, EAF2, SLIT1, CREB3L1, CCDC186, DCP1A, RASGRF2, HERPUD2, XPOT, UBXN6, HEMK2, RNF139, ERLIN2, GEM, RAB33B, SULT1A4, BCHE, CCDC160, ERP27, NEDD4, UGP2, MFSD2A, KCNAB1, RAPGEF2, AQP11, PSAT1, BRSK2, SVIP, CALD1, DNAJC18, GPRC5B, ATAD2, DCK, YIPF6, RFC3, LOX, HDGF, SLC22A31, MYADM, ZBTB21, CISD2, CCT7, HOXD1, DNAJA2, NHLH2, EXOSC2, UBAC2, PGM3, HSPA1B, MAPK4, FILIP1L, SEL1L2, PREB, RIGI, NHSL1, SLC9B1, CCNJL, LMOD1, PPIP5K2, EXOSC5, CEBPB, SLC6A9, ANG, FAF2, TMEM100, NKX2-8, CTH, GORASP2, EXOSC7, GPR3, MTHFD2, SALL2, UBA5, GSK3B, ANKRD31, UBE2G2, CCDC18, UGGT1, CRELD2, FAR2, HMGCR, EXOSC9, ALDH1L2, NANS, TIFA, SRP19, RASGRF1, ECI2, HSD17B7, IPCEF1, HOXD3, LBH, FMR1, NYNRIN, DUSP23, RCN3, ZFP28, WIPI1, DNAJB14, ANXA6, RABAC1, KCNJ12, ANKRD34B, DAD1, MGAT4B, TAPBP, FBXO25, IMP3, GOSR2, MCTP2, CFTR, CORO6, LTN1, FKBP14, CLU, SAT1, CSRNP3, CELSR2, PSMC6, TBL2, FKBP2, ADD1, RPN2, PPFIBP1, ENTREP1, MAMDC4, TSTD2, BHLHE40, HCN4, GOLGA5, PDX1, UTRN, KDELR3, PPME1, KCNN3, CA2, CATSPERQ, DORIP1, THBS4, HSPA9, COPS5, CDK5RAP3, EXOC2, MICAL2, YOD1, ATP2A1, MEGF8, EIF2B5, COPG2, GADD45A, DNAJB8, AKAP9, CTR9, C17orf100, P4HB, SLC7A1, TST, NPC2, ZNF841, EXTL3, TCAF1, HRK, EIF2S3, SEC61B, EEF2, NOL7, VCP, TRAM1, NACA2

Column: CTM2-12-e750-s002.xlsx-Supplementary_Table_3-Supplementary_Table_3_The_common_candidate_prognostic_genes_in_the_GSE21257_and_TARGET_cohorts
Caption: In this study (see Figure **S1**)  SUPPORTING INFORMATION  Click here for additional data file
Genes (21): PGAM4, GADD45GIP1, ALOX5AP, UAP1, NOP58, SMAD9, LGR4, BTAF1, NDUFB9, MTDH, NFX1, SLC16A3, GTPBP8, RPL10A, MYC, DNAJC1, RPS28, IFNGR1, RBM34, GNAI1, ATP6V1E1
